Paper: PMC10665196
Gene lists read by software from the paper's tables and supplementary files (Rummagene). Names were converted to human gene symbols, whatever the organism studied; row order is not kept.

Column: 41586_2023_6717_MOESM4_ESM.xlsx-Supplementary_Table_2-Unnamed_3
Caption: patients from 50 kindreds heterozygous for 28 different rare (minor allele frequency (MAF) < 0.000**1**  Supplementary Tables 1–8
Genes (5): CD40LG MAP3K14 MAP3K15 RELB TNFRSF13C
